Paper: PMC9553361
Gene lists read by software from the paper's tables and supplementary files (Rummagene). Names were converted to human gene symbols, whatever the organism studied; row order is not kept.

Column: OMCL2022-5418376.nxml--Unnamed_0
Caption: summarized the physiological role of related copper chaperone protein and its mediated cardiac disease (**Table 1**)  Mammalian copper-dependent enzymesCRT1ATPaseATP7BCCSCCOMTSODSOD2SOD3CPLOX
Genes (10): ATP7B, CCS, CP, DNAH8, LOX, MCAT, RYR1, SOD1, SOD2, SOD3
